Paper: PMC13524751
Source: Rummagene, which extracts columns of genes from supplementary tables. Genes are given as human symbols even where the study used another organism, and not in the table's order.

Column: v1.xml-Table_1-Gene
Genes (9): MYOF, ALDH3A2, DNMBP, ARFGAP3, PBX1, ESR1, PGR, PIK3R1, NFIB

Column: v1.xml-Table_2-Gene
Genes (31): PTPRM, BMPR1B, WDR77, RHEX, ESR1, STX18, MAST4, FBLN1, PLCB1, SPATA13, SLC25A35, EHF, FOSL2, EPB41L2, CPM, ANAPC4, PODXL, PPP2R2C, SLC40A1, EYA2, SOX17, DGKH, ADAMTS6, NPAS3, ADCY1, ARHGAP26, MECOM, PGR, PAM, DNAJC10, ZNF516

Column: mmc2.xlsx-NormalCellChat-ligand
Genes (22): COL4A2, JAG1, COL6A1, COL1A2, NAMPT, COL6A2, COL6A3, FN1, SPP1, LAMA4, COL1A1, COL4A1, APP, CD46, F11R, THBS1, PECAM1, LAMB1, PTPRM, LAMB2, VEGFA, CDH5

Column: mmc2.xlsx-NormalCellChat-receptor
Genes (12): CD74, JAG1, CDH5, PECAM1, FLT1, NOTCH1, CD44, CD47, PTPRM, F11R, KDR, INSR

Column: mmc2.xlsx-NormalCellChat-pathway_name
Genes (11): PECAM1, CDH5, APP, SPP1, CD46, F11R, PTPRM, VEGFA, FN1, NAMPT, THBS1

Column: mmc2.xlsx-ObeseCellChat-ligand
Genes (17): F11R, PTPRM, COL6A3, PECAM1, COL6A2, CADM1, LAMA5, NAMPT, VEGFA, COL1A1, SPP1, CD46, COL6A1, LAMA4, COL1A2, THBS1, APP

Column: mmc2.xlsx-ObeseCellChat-receptor
Genes (9): CD74, CD44, PTPRM, CD47, CADM1, PECAM1, F11R, JAG1, FLT1

Column: mmc2.xlsx-ObeseCellChat-pathway_name
Genes (9): PTPRM, F11R, NAMPT, THBS1, VEGFA, APP, CD46, PECAM1, SPP1
